Paper: PMC3263564
Source: Rummagene, which extracts columns of genes from supplementary tables. Genes are given as human symbols even where the study used another organism, and not in the table's order.

Column: NEUROLOGY2011-394678.nxml--Gene
Caption: These were identified by literature survey and the most directly relevant are shown in **Table 2**  The relationships of Alzheimer's disease susceptibility genes with vitamin A. NF = none foundTransport and entryALBAPOETTRAPOA1HSPG2A2MABCA1CLULRP2LRPAP1MetabolismALDH2CYP46A1GSTM1GSTP1LIPALPLLRATMEF2AReceptors, coreceptors and receptor binding partnersCHD4ESR1KLF5NPAS2NR1H2PARP1PIN1POU2F1PPARAPPARGRXRATHRAUBQLN1VDRAPP and tau processingAPPBACE1NCSTNPSEN1PSEN2CDK5GSK3BMAPTViral and bacterial defence RIG-1, PKR, NOD and Toll receptor signallingCARD8CD14CD86CST3DEFB122EIF2AK2GBP2MEFVMPOTFTRAF2TLR4PVRL2ZBP1Cholesterol lipoprotein networks and lipid raftsABCG1APOA5APOC2APOC3APOC4APODCETPFDPSLPALDLRLRP1LRP6LRP8NPC1NPC2OLR1RFTN1SOAT1SREBF1VLDLRChemokines and cytokines and inflammationAGERALOX5CCL2CCL3CCR2IL10IL18IL1AIL1BIL33IL6IL8IL1RNPTGS2TGFB1TNFFASComplement and immune systemC4AC4BCFHCR1CRPCD33CD36HLA-AHLA-A2MICAOestrogen and androgen relatedARESR2CYP19A1HSD11B1Growth factor networksBDNFCSKFGF1GAB2IGF1NTRK1NTRK2VEGFAOther signallingDKK1DPYSL2Homocysteine and methionine metabolismBLMHCBSMSRAMTHFD1LMTHFRMTRMTRRPON1Oxidative stress, Iron and mitochondriaCOX1COX2GAPDHGSTM3HBG2HFEHMOX1ND1ND4ND6NFE2L2NOS1NOS2NOS3NQO1SOD2PCK1PON2PON3TFAMHeat shockDNAJC28HSPA1BHSPA5Monoamine networksADRB1ADRB2COMTPNMTCholinergicCHATCHRNA3CHRNA4CHRNB2NeuropeptideGRNAdhesion and proteoglycansACANICAM1Structural, dynamins, and kinesinsCOL11A1DSC1LMNAUbiquitinUBDUBE2IDNA repairXRCC1Cell cycle and tumourCDC2Miscellaneous metabolismACAD8ALDH18A1ARSAELAVL4SGPL1MiscellaneousCELF2CUBNF13A1HHEXNEDD9RELNRNR1RPS3ARUNX1SEPT3SNCASYN3TARDBPVCP
Genes (180): A2M, ABCA1, ABCG1, ACAD8, ACAN, ADRB1, ADRB2, AGER, ALB, ALDH18A1, ALDH2, ALOX5, APOA1, APOA5, APOC2, APOC3, APOC4, APOD, APOE, APP, AR, ARSA, BACE1, BDNF, BLMH, C4A, C4B, CARD8, CBS, CCL2, CCL3, CCR2, CD14, CD33, CD36, CD86, CDK5, CELF2, CETP, CFH, CHAT, CHD4, CHRNA3, CHRNA4, CHRNB2, CLU, COL11A1, COMT, CR1, CRP, CSK, CST3, CUBN, CXCL8, CYP19A1, CYP46A1, DKK1, DNAJC28, DPYSL2, DSC1, EIF2AK2, ELAVL4, ESR1, ESR2, F13A1, FAS, FDPS, FGF1, GAB2, GAPDH, GBP2, GRN, GSK3B, GSTM1, GSTM3, GSTP1, HBG2, HFE, HHEX, HLA-A, HMOX1, HSD11B1, HSPA1B, HSPA5, HSPG2, ICAM1, IGF1, IL10, IL18, IL1A, IL1B, IL1RN, IL33, IL6, KLF5, LDLR, LIPA, LMNA, LPA, LPL, LRAT, LRP1, LRP2, LRP6, LRP8, LRPAP1, MAPT, MEF2A, MEFV, MICA, MPO, MSRA, MT-CO1, MT-CO2, MT-ND1, MT-ND4, MT-ND6, MTHFD1L, MTHFR, MTR, MTRR, NCSTN, NECTIN2, NEDD9, NFE2L2, NOS1, NOS2, NOS3, NPAS2, NPC1, NPC2, NQO1, NR1H2, NR4A2, NTRK1, NTRK2, OLR1, PARP1, PCK1, PIN1, PNMT, PON1, PON2, PON3, POU2F1, PPARA, PPARG, PSEN1, PSEN2, PTGS2, RELN, RFTN1, RPS3A, RUNX1, RXRA, SEPTIN3, SGPL1, SNCA, SOAT1, SOD2, SREBF1, SYN3, TARDBP, TF, TFAM, TGFB1, THRA, TLR4, TNF, TRAF2, TTR, UBD, UBE2I, UBQLN1, VCP, VDR, VEGFA, VLDLR, XRCC1, ZBP1
